Paper: PMC12661044 (part 2 of 12)
Gene lists read by software from the paper's tables and supplementary files (Rummagene). Names were converted to human gene symbols, whatever the organism studied; row order is not kept.

Column: 41598_2025_23435_MOESM9_ESM.xlsx-GDSC_PDX_MITOSISi_EC-Gene_Symbol
Genes (983): ITGA4 BLVRA CHST11 CAST QPCT TSPAN8 GFI1 KLF5 CEP15 MYO6 ST8SIA4 ADGRL2 NTN4 SASH3 RAB39B CDC25A HLA-DQA1 STAT5A CD69 EVL MPDZ ZNF708 CD55 RUNX3 ARHGAP29 CYTIP VRK1 MFNG TPM2 CDS1 PDP1 PRNP PCBD1 NPY CTBP2 IGFBP7 LMO2 SOX9 WLS C1R BDNF PARVA DSG2 SACK1H SERINC2 AGR2 MYLK SGCE TASL POU2AF1 EVI2A SLC17A9 NIBAN2 NQO1 PRAC1 MSANTD3 UACA PVRIG AKNA BAMBI HVCN1 PINK1 JUP LAT EMP2 FLNB ADM RNASE2 METRNL ADAM9 RND3 CD247 DLC1 TBC1D2 ME1 VAV1 RGS13 YES1 CDH2 RBMS3 NELL2 DNTT TUSC3 HTRA3 GPX2 ARMH1 LRRC8C WDFY4 MYO1C TSPAN1 RHOBTB3 CRIM1 MTCL1 INTS6L GNPDA1 TNFRSF11B RAB13 HEBP1 LGMN LOXL1 SMARCA1 CXCR4 GNG11 DNAJC12 SLPI HHEX LDOC1 TGFBI SELL PLOD1 BCL9L MMP1 SDC2 SH2D3C NHSL3 CRABP2 POPDC3 FAM241B TMEM98 RBBP4 ZBTB38 MICA RGS18 KIFC3 AREG HCFC1R1 ST6GAL1 CSAG1 CD52 CD79A RAB11FIP5 HLA-DRA TLE1 AKR1C1 EFEMP2 PTGR1 LDHB TMEM131L MOB3A FOXD1 MISP KDELR3 PTPN22 GNA15 NUPR1 DPYSL3 AJUBA SH3PXD2B FOXQ1 ZNF92 PALLD FLRT3 TM4SF1 ATP8B1 MPP1 CYB5R2 IL13RA1 TCF4 CCND3 TIMP3 CBR1 MPZL2 CNN3 EMB IFI27 PDGFC GNAI1 NFKBIZ WASL TP53I3 APLP2 CDC14B CD276 LIG1 GAB3 TSPO LAYN NFIB MTARC2 SSBP2 RPS4Y1 BCL2 ENC1 KRT17 EVI2B LUM IER5L CYSLTR1 DDR1 EPCAM ST6GALNAC2 TMEM40 ELF1 BACE2 CDCP1 ARHGAP19 ARHGEF5 SDC1 STC2 RAB32 SNX24 CD74 SH3D19 HSPA1A VPREB1 KRT80 LAMB2 C4orf46 AGRN CCR7 BTK CXCL2 TRIP6 S100A10 PLXNB2 TSKU DSTN CAVIN1 IFITM3 BATF KLF4 MECOM NINJ1 GNA11 SEMA3C ATF5 PTGES TUBB2A MVP CLEC11A PTPRCAP N4BP2 HES4 CORO7 TCEAL1 IGFBP6 COL12A1 NRROS CADM1 CXCL1 RASGRP2 MTUS1 TAGLN LAIR1 DYNLT3 IFIT1 GOLM1 SERPINE2 PROCR CYFIP2 ARHGAP30 FZD7 FOS ZNF22 PLEKHA1 DKK3 PRRG1 RAI14 GPRC5C APOBEC3G MYO1E CTNNA1 EPS8 MMP14 SIPA1L2 COCH BAIAP2L1 PPIC ANXA10 S1PR5 SLC16A4 TNFAIP8 GPX7 ZNF100 PIR COL17A1 RASSF2 RCSD1 MLLT11 RBFOX2 LST1 FRMD6 RFXAP NCKAP1L SPATS2L PLAUR CXCL8 CAV2 ITM2A ADORA2B OSBPL1A SFN CDH1 SLC25A19 GTF2IRD1 PAWR RTL8C IGFBP2 TSC22D1 CD300A NNMT IER3 CDKN2C CD3D LAMP5 TUSC1 RHOD LMNB1 NMU AKAP12 KRT7 PRKAG2 COL1A2 MICALL2 GPRC5A SERTAD4 CST6 LBR FOXL2 SERPINB5 S100A16 PRKD1 BATF3 ITGB5 CYFIP1 P4HA2 GALNT3 PROSER2 ZNF711 PMEPA1 BLVRB TGFB1I1 RAB38 NRN1 TMEM158 TCEAL9 SLAIN1 MGAT4B RTL8A GULP1 P2RY8 STAP1 SH2D4A FNDC3B FAT1 MYC WWC1 TUBB6 SLCO1B3 BEX3 IGFLR1 GIMAP7 STARD10 LITAF CAMSAP2 RHEX CEMIP2 TWF1 HMGN5 LTBP2 KRT15 LDAF1 ADRB2 PTPRF CTDSPL TESPA1 TIPE2 CDC42BPB TOM1L1 PITX2 LTBR CCN2 FHL2 PKP3 MICAL1 PRR15 ATP8B4 CTSL TBX3 BCL11B CST3 SIX4 BEX1 GSDME ALDH3A2 MYO1G TPM1 FAM117A EXT1 SQSTM1 CLECL1 ARHGEF6 COXFA4L3 AP1M2 IFI6 LURAP1L ACAP1 NREP BIN1 TACSTD2 MITF PIK3AP1 FYN PTPN7 ATP9A TFPI NPDC1 PTPRK SNAI2 CD83 PDLIM1 RBPMS AKR1C2 PPP1R26 PMP22 SVIL IL18 MOCOS ARL4C CDA CD48 RNF128 FLNC DHX32 RFTN1 HTATIP2 TMEM170B RAG2 PGAP4 FMNL2 HMX2 SPP1 ITGB1 CMTM4 CENPU ATP1B1 EBF1 PLPP2 TWIST1 TPD52L1 ALOX5AP SLC38A5 LCK CDH3 DSP GLCCI1 MEF2C EZH2 ABCC3 PLAT GRK3 FUCA2 P3H4 CELF2 THSD4 SCEL C19orf33 SPN SERPINH1 RABGAP1L GEM HMGB1 EAF2 HCST ITPRIPL2 MAL2 CARD8 RUBCNL S100A6 OPTN CD9 KRT8 IFT43 CDC42EP3 KRT14 SRPX2 NECTIN2 RAB34 DUSP5 FBXO43 SGK1 MBOAT2 FERMT3 RAB33A AFAP1 INHBA S100A2 PXDC1 PLOD2 PYGL SHC1 ARHGDIB PTGFRN FBXO32 LAMC1 TCEAL3 SYTL2 WIPI1 ARHGAP45 TUBB3 HIBADH ANXA4 IL2RB CRAT KHDRBS3 PLAU DUSP4 MUC20 CALD1 PTPRM CTSZ TANC1 LGALS3 CLIP4 MGLL FLT3 NT5E ADAMTS1 PYCARD TAF5 ZNF462 GPNMB GRAMD2B KLHL6 S100P ARID3A KRT5 CTTN CACNA2D3 UGCG PLEKHO1 TNC COL4A1 SUSD3 SLFN11 SYK TOP2B DEF6 JUN IL2RG LYPD6B GCSAM SQOR LAPTM5 SPRY2 GATA6 ITGA6 ENAH TGIF1 EMP1 SLA MAP4K1 EGFR GLRX MCM2 TCEAL4 SHROOM3 CD59 PLS3 MYO1F MND1 SERPINB6 LAMB1 ALDH2 TFPI2 COL4A5 THAP10 LY6K ELF3 GZMB MANBAL KRT6A BHLHE40 GNG12 RGS20 FERMT2 ESRP2 SH3BGRL MAP1B RHPN2 CTSS METRN SNX7 AXL SAMSN1 PRKCB TIMP1 CLIC3 HLA-DPA1 MT2A PLCG2 FZD6 NLRC3 MXRA7 RARRES1 GSN MYCBP2 COL7A1 PHLDA2 TSPAN6 MID1 PTK2 GTSF1 CORO1A CD38 INPP1 ANK3 RASEF CNTRL TEAD4 MARCKS KCNK1 CCND1 P2RX1 DKK1 SLC43A1 AVPI1 BAG3 SEC11C RHOH SLC43A3 STK10 ALK NR2F2 WWTR1 RAB17 ODC1 SELENOW GAS1 TMC4 APOBEC3B PACSIN3 KIF15 LIMCH1 CAV1 EGR1 TSTD1 SRXN1 RHOC MT1E WWC2 PLEK2 TPBG CTSB ASAP2 MYL9 PRSS57 TFAP2C SCG2 ADIRF LAPTM4B ITGB2 STAP2 PLEC ACTN1 GPR18 ALDH5A1 RNASE4 MATK TBC1D10C HSPB8 CPE AHR CTSV ALDH1A3 SLC44A3 HSPA1B USP44 BLM MNDA RRAS PAG1 DOCK11 P2RX5 FGFBP1 CAMK2N1 CLDN7 LTB CTSG RGS16 TCL1A C16orf54 NUP210 THBS1 LRP11 S100A14 FOXC1 FTH1 MATN2 COPZ2 FNBP1 IL1A CCN1 ATAD5 MGST1 KRT81 KRT13 PNPLA3 JAKMIP2 GBP3 TIFA DCBLD2 PHLDA1 PTPN12 GDF15 FAM20C PPP1R13L HCLS1 ASPH TSPAN13 PRSS23 PLPP3 BCAR3 MS4A1 NEK6 ASPHD1 TSPAN4 ACSL5 DUSP1 IGLL5 CYSTM1 GYPC HLA-DRB5 COL18A1 INHBB ANXA5 CHI3L2 PERP HSPA2 CFAP251 CD151 PON2 ANXA2 CCDC80 DAB2 F3 TACC2 DIP2C RASAL3 ITGA2 E2F8 IGLL1 NINJ2 GAS2L3 CCDC28B PAM FAM43A GPR87 LEF1 COL16A1 NFATC3 LY86 TNFRSF12A TNNT1 COL4A2 NCKAP1 KDELR2 APBB1IP IRF8 DUSP2 ARHGEF10 ADA N4BP2L1 C3 C1S PLEK CYBA TLCD1 AMER2 LAT2 RAC2 WIPF1 IGF2BP2 SIT1 ITGAL LYL1 RRAGD COL8A1 PDIK1L IQGAP2 SPINT2 ICAM2 FOSL1 TNFSF13B TGM2 GPC1 NECTIN3 SOWAHC SNX9 TJP1 DCK LAMA3 ZNF671 FILIP1L SPR GAS6 ORC1 AEBP1 TMBIM1 IGFBP3 LGALS1 DPCD CST7 SDC4 GPR65 PLK2 PPARG CLDN4 ALPK2 GIMAP2 RAMP1 UGT3A2 TUBA1A LCN2 CSK ANXA3 S1PR4 CD109 LGALS3BP S100A11 PDGFA MMP7 LARP6 EFEMP1 RBM38 TRAF3IP3 PHLDB2 ADGRA3 TMEFF2 SULF2 TMEM45A FAM114A1 GMFG LY75 CSF2RB LPXN ANXA1 BIN2 ZNF107 SATB1 CBFA2T3 TSPAN15 S100A13 F2RL1 CYP24A1 CKAP4 CALU RAG1 TRIM2 LIMA1 CENPV SAT1 SERPINE1 CTSA TNFRSF17 NCF4 MYOF EDN1 SERPINB1 CFL2 SPOCK1 PXK BMP4 CLDN1 CD79B FST ARHGAP4 STEAP1 POLQ LMNA AHNAK2 LAMC2 FN1 TESC CRYAB RAB31 EVA1A EPB41L4B E2F2 SEMA3A DOCK2 MET SRPX SH2D1A ZFP82 MLPH MIMS2 MDK TNFRSF21 TMEM51 CD44 APP PLCL2 ERRFI1 LSR CD70 FLI1 CLEC2B ARHGAP15 AHNAK JCHAIN KRT19 MYB HLA-DQB1 MYO1B EFNA1 PAPSS2 HES1 DUSP23 MB TRIM47 DHRS3 FES ID1 ITGA3 MS4A3 CEBPD ACSS1 RHBDL2 BEND5 RAB25 GALNT11 VASN FSTL1 IRAG2 TMSB15A SLC67A1 CD53 UPP1 NAV2 BAHCC1 AIF1 RNASEH2B GPX8 TRNP1 COL5A1 TM6SF1 MLF1 AMIGO2 KRT18 BLNK SUMF1 LAMB3 NASP YAP1 MEIS1 IKZF1 ESRP1 GIPC1 VEGFC PRXL2C XYLT1 DOCK10 CAVIN3 RNASE6 PDE7A CELSR1 EPHA2 DOCK8 TPST1 LCP2 SMAGP HTRA1 PTPRC SRGN PLBD1 RIN2 CAP2 PTPN6 CAPN2 ITGAV TIMP2 CSTA SPARC FKBP10 LCP1 HSBP1L1 CA12 TNF CCL3 FJX1 MX1 PIK3CG

Column: 41598_2025_23435_MOESM9_ESM.xlsx-GDSC_PDX_MITOSISi_EMC-Gene_Symbol
Genes (847): COL5A1 PYCARD CD109 INPP1 ZNF107 LIMCH1 TNFRSF11B TBX3 ENC1 BIN1 TBC1D10C GNG12 ST8SIA4 IGF2BP2 ABCC3 SLFN11 MEIS1 FZD7 CDH1 CADM1 NHSL3 SDC2 BLVRA AJUBA PLBD1 ZNF711 LSR RHBDL2 EGFR COL1A2 CLDN4 TNFRSF21 MSANTD3 ACTN1 CAMSAP2 AFAP1 FOXQ1 TCEAL9 BLVRB DDR1 ALK TAF5 ATP8B1 SUMF1 JUP SPARC TRIP6 PLS3 SELL IGLL1 FUCA2 IFI27 CD9 SOWAHC PACSIN3 AVPI1 BHLHE40 CD74 KIF15 AXL DKK1 ITGAV SEMA3C CDA MEF2C PRR15 GPNMB TIFA CLDN1 EPB41L4B TGFB1I1 NASP BAMBI OPTN TPM1 APBB1IP EXT1 RASSF2 FRMD6 IL2RB MND1 DKK3 CD59 PITX2 BLM TMEM45A IFITM3 ZNF708 TP53I3 FERMT2 RND3 N4BP2L1 ANXA2 PPARG SH3D19 SNX9 RAMP1 CD70 TSPAN4 SATB1 MET TOM1L1 MYO1B PIK3AP1 LAMB2 SNX24 MIMS2 KRT6A SQSTM1 CAP2 TSPAN8 BCL2 MICA HMGB1 EDN1 SPINT2 CSK MANBAL HTATIP2 GIMAP7 TMEFF2 CST3 ST6GAL1 TLCD1 VAV1 FAM20C TUBB2A COL17A1 ALDH2 FYN DLC1 HVCN1 CLIC3 CLDN7 ORC1 SEMA3A ITGB2 SLC44A3 MECOM C1R RAB34 METRN IFT43 DPCD TIMP2 RBPMS TOP2B KLF4 PDIK1L MYO1C GRK3 NIBAN2 BTK PLXNB2 POLQ CXCL1 HTRA3 PGAP4 PTK2 TSPAN15 ARHGEF5 LAPTM4B PLCL2 DPYSL3 HES4 KRT14 RRAS WLS CENPV CORO7 CEMIP2 AHNAK2 ODC1 DOCK2 LGALS3 RABGAP1L HCLS1 IRF8 ASPHD1 FAM114A1 CTBP2 DOCK10 CELF2 PPIC SIPA1L2 CD83 NPDC1 SLC43A1 NLRC3 SCEL FNBP1 MXRA7 RHPN2 DEF6 LAMB1 SAT1 MISP CCND3 GLCCI1 CBFA2T3 PDE7A GNPDA1 EVL NCF4 LPXN TMEM98 CRAT MYO1F P4HA2 BEND5 CCDC28B NRN1 FILIP1L EFEMP1 AHNAK GSDME CDCP1 NELL2 NFKBIZ CRIM1 SEC11C LAMA3 LARP6 PAPSS2 ITGA4 PTGES MMP14 PLOD1 EMB C19orf33 SERPINB6 MYC MPDZ RAB11FIP5 TUBB6 ARHGAP45 AHR SRPX CELSR1 XYLT1 WWTR1 TSPAN13 CD276 LAT2 PVRIG GBP3 ADGRA3 TM6SF1 LMNA ALDH1A3 SERPINH1 TMEM170B CCN1 RNASEH2B CYFIP1 GAS2L3 PLPP2 SERPINE1 DOCK11 MAP1B GDF15 STARD10 SERPINE2 MOCOS TCEAL3 LBR PRKCB RAB25 WIPI1 FGFBP1 TMC4 LYL1 PLPP3 BMP4 HLA-DRB5 PAWR HSPB8 VASN LIMA1 RNASE4 CAV2 GIPC1 WWC2 TACC2 MYOF GPRC5C SELENOW THAP10 CAVIN1 MATN2 UGCG CD3D CSF2RB CD53 TNC MICAL1 RAC2 IFIT1 BCL11B EVI2B ADM LTBR DUSP23 KRT17 HES1 FMNL2 ZNF22 PIK3CG ADA GIMAP2 DUSP5 RGS16 KRT8 RAB38 SMARCA1 LAPTM5 GAS1 ZNF462 DIP2C CYFIP2 TUBB3 VEGFC PRKAG2 RCSD1 ELF1 P3H4 GCSAM HCFC1R1 PDGFC ITGA6 RAB31 TNF CSAG1 ATAD5 GPX8 TPM2 GZMB PKP3 PTPRK KRT18 ATP1B1 FOS ME1 COL12A1 TNFAIP8 IL13RA1 ZNF92 SPRY2 BCAR3 COL7A1 NECTIN3 PRKD1 ATF5 RAG1 SLC43A3 COL18A1 LIG1 MTCL1 TFPI2 TMEM131L LOXL1 ANXA1 SRPX2 TANC1 GMFG TGFBI CENPU SGCE ENAH LGALS1 CEBPD AMIGO2 VRK1 LAMP5 ANXA4 WIPF1 EPCAM CDC14B SERPINB1 THSD4 E2F8 GPRC5A MID1 NECTIN2 TEAD4 SLC38A5 TRAF3IP3 C16orf54 LAMC2 THBS1 STAT5A PTPN22 CTSZ C3 LCP1 LRP11 TSPO PTPN6 TUSC3 CD247 TESC TFAP2C S1PR4 ADRB2 CACNA2D3 RBM38 PTPRC C4orf46 STAP2 APP KRT7 PIR RBBP4 GALNT3 RASAL3 MATK TLE1 EFNA1 CORO1A FHL2 CCND1 EPHA2 MMP7 INTS6L FERMT3 COL16A1 CTSA SHROOM3 NT5E CAPN2 GEM SPR SUSD3 CXCL2 CNTRL NFIB BEX1 IFI6 QPCT ARHGAP30 ANK3 DSP ARHGAP29 TRIM47 PHLDB2 AKAP12 PTPRF FLNC SDC1 SLA SERTAD4 BATF RGS20 LYPD6B STC2 SYK RAB13 PLK2 ICAM2 HSPA1A LAT MPP1 CTTN COL4A1 STK10 TNFRSF12A OSBPL1A PAM FAM117A FBXO43 IER3 MYB IRAG2 COL4A5 PLEKHA1 FKBP10 CTSL TMEM51 TPST1 SACK1H LAYN EMP1 CALD1 CTDSPL IGLL5 ITPRIPL2 GNAI1 SRGN WDFY4 ZFP82 GFI1 CLEC2B BAHCC1 PCBD1 CAST FTH1 CYBA DAB2 PARVA ARHGEF10 GRAMD2B COL4A2 HHEX MTUS1 FAM43A FBXO32 TWIST1 PXK ITM2A MYLK SQOR EVA1A CDC42EP3 PMEPA1 AKR1C1 ACSL5 MARCKS WWC1 MYL9 APOBEC3G CDC25A PYGL NTN4 FAM241B PRRG1 MLPH MMP1 ITGA3 ADORA2B INHBA DCK CFL2 RARRES1 MB RIN2 KLF5 EPS8 NFATC3 MCM2 PPP1R13L S100A14 TBC1D2 CYB5R2 TACSTD2 MVP HEBP1 SCG2 HIBADH SIX4 MLF1 PTGR1 CTSB FOXC1 LAMB3 WASL TPBG TNNT1 CNN3 JAKMIP2 DCBLD2 CLEC11A ANXA3 ID1 GALNT11 MYCBP2 EGR1 TSKU AGR2 TRIM2 MGAT4B GNA11 SAMSN1 USP44 KRT13 RAB32 TSC22D1 CEP15 PLAT MITF EZH2 FLI1 CPE SSBP2 LTBP2 MGST1 LRRC8C F3 BIN2 CD44 COL8A1 MYO1E TGM2 S100A2 TMBIM1 KIFC3 POPDC3 PAG1 ATP9A KRT19 NEK6 CYP24A1 TGIF1 METRNL ARHGAP4 CDH2 LMNB1 MDK UPP1 NMU CTNNA1 CAMK2N1 UACA LY6K TIMP3 PDLIM1 MUC20 LMO2 AEBP1 CCDC80 PROSER2 GATA6 LDAF1 CALU RRAGD KRT5 HMGN5 HSPA1B SLC17A9 SNX7 HLA-DQB1 NAV2 HLA-DPA1 ALDH5A1 SFN YES1 RAI14 FOSL1 KHDRBS3 MYO1G IGFLR1 SLC16A4 LEF1 RASEF PXDC1 FNDC3B COPZ2 ANXA10 SLC67A1 RHOBTB3 RUNX3 EMP2 EFEMP2 POU2AF1 CDC42BPB CAVIN3 NCKAP1 HSPA2 RFXAP ARHGEF6 AREG FN1 CTSV CHI3L2 MT1E PTPRM SRXN1 LGALS3BP HTRA1 PTGFRN ANXA5 IL2RG ADGRL2 S100A16 GAS6 DSG2 SH3PXD2B CDH3 PHLDA1 PLEKHO1 TWF1 LAMC1 MAP4K1 TCF4 SGK1 IGFBP2 SLCO1B3 LITAF FJX1 NUP210 SERINC2 MX1 APLP2 FAT1 ASAP2 KRT15 GSN SDC4 ITGA2 KRT81 ARHGDIB CCL3 BAG3 LDHB P2RX5 TAGLN RBFOX2 MYO6 GPC1 FLNB ACSS1 KDELR3 TM4SF1 MPZL2 RHEX PDP1 NR2F2 CTSS ITGB5 DUSP2 LY75 TNFSF13B MICALL2 DUSP1 S100A6 F2RL1 FOXL2 NINJ1 JUN ALPK2 RUBCNL DUSP4 NUPR1 APOBEC3B ADAMTS1 ARID3A INHBB SPATS2L RNF128 RAB39B SLAIN1 RAB17 CKAP4 MBOAT2 TJP1 NRROS E2F2 UGT3A2 EAF2 SLC25A19 PRSS23 CDS1 CD48 ITGB1 C1S CCN2 BAIAP2L1 GULP1 AKNA CFAP251 AKR1C2 N4BP2 CLIP4 MFNG KRT80 AP1M2 SVIL GPX2 CD151 FLRT3 CD55 SHC1 ARMH1 IGFBP6 YAP1 CARD8 RHOD CXCR4 PINK1 ST6GALNAC2 DNAJC12 FSTL1 PLAUR SULF2 S100A13 DHX32 ALDH3A2 ITGAL CA12 RTL8C TSPAN6 ERRFI1 TFPI GOLM1 COCH PLEK2 MGLL PALLD ZBTB38 GYPC GNA15 ESRP2 FES FZD6 RBMS3 ACAP1 PTPN12 DHRS3 BCL9L GTF2IRD1 PLCG2 SOX9 PLOD2 CBR1 PLAU STEAP1 PMP22 PLEC ASPH BDNF ZNF100 MOB3A SNAI2 BACE2 PRNP BATF3 CDKN2C SH2D3C DOCK8 ADAM9 CRABP2 PPP1R26 PNPLA3 CHST11 AGRN IQGAP2 RFTN1 SYTL2 TMEM40 PRXL2C LCK LUM SH2D4A ELF3 NQO1 PTPN7 S100A10 LGMN

Column: 41598_2025_23435_MOESM9_ESM.xlsx-GDSC_PDX_CYTOi_EM-Gene_Symbol
Genes (710): SULF2 PIM2 TBC1D8 DSP LY75 KRT15 WLS ASRGL1 SERPINB2 ZEB1 DOCK10 MAP7 RASSF2 LAPTM5 ITGAL PXDN TRIM22 TMEM131L TRIP6 GNAI1 GRAP EML6 UPP1 ADAM9 ANXA1 BCAR3 MFNG SLAIN1 TGFBI VSNL1 APBB1IP BASP1 TEX19 SVIL RAB17 GPR160 RUNX3 EGR1 PCDH9 ARHGEF10 PARVA CTNNA1 CXCL1 DHX32 CELSR1 DDR1 CAPN2 BEX1 CD53 CFL2 MYL9 AP1M2 MATN2 EFEMP2 SRXN1 C3 CTSH SPATS2L GTF2IRD1 CYFIP2 TENT5A TMEM40 WWTR1 ARHGEF5 SPRY2 RIN2 FSTL1 TUBB2A RAB38 EMP2 GULP1 LUM COL4A2 FTH1 TMBIM1 PROSER2 GATA6 FERMT2 COL5A2 MMP14 ASAP2 CYFIP1 TNNT1 COL1A2 ACAP1 FOXL2 PRR15 LAMC1 DOCK2 TES AXL CDS1 ANGPT1 STC2 CDH13 TESC GPX8 COL4A5 EPS8 EPHA2 ARHGAP45 LGALS3BP IER3 KRT6B RNF128 IGLL5 AGRN DUSP5 POU2AF1 APP E2F2 SPINT2 ARHGAP29 TUBB6 LY6K MMP7 SNAI2 GSN PLPP2 VRK1 CYBRD1 HSPA1B S100A16 ITPRIPL2 NT5E SYTL2 BMAL2 MICALL2 DKK3 SPINT1 YBX3 AHNAK CXCL2 SLFN11 PALLD COL3A1 TAGLN SGK1 SYK TNFRSF21 SERPINE2 GAS2L3 CLDN7 LDHB GNG12 KRT6A BLVRB SOX9 AKR1C2 BLVRA PIMREG RBM47 SHTN1 CHST2 SNX9 CCND1 MOCOS BTK HLA-DMB RND3 KRT17 GJB5 RHOBTB3 LOX CDCA7 ARMH1 NCF4 CD151 PRXL2C PLOD2 LSR ADORA2B PPM1H ITGB1 CCN2 NLRP11 ZNF83 DSG3 LAMA3 BAG3 GBP3 GSDME CYBA RRAS CDC42EP3 TSPAN6 NRIP1 FGFBP1 RAB13 RCSD1 PRRG1 TCEAL3 IFI16 ADGRA2 MYO6 LEF1 PAWR OAF S100A14 ZCCHC7 KRT5 EGFR GAS6 CD276 DLK2 AHNAK2 PPP1R26 AJUBA KRT19 ARHGAP32 WWC1 C1RL NCKAP1 DCBLD2 MARCKS HCLS1 ITM2A PLAUR MMP1 GPNMB CTSS FAM20C NQO2 GNA11 LDAF1 EFNA1 VAV1 COL7A1 PTPRK APOBEC3G DUSP4 MPZL2 MLF1 PXDC1 CBFA2T3 SGCE FCRLA BLM CRAT MYO1G ALDH1A1 CAV2 TAF5 COL8A1 PAPSS2 FKBP10 TGIF1 EVI2B CD3D DTX1 NPDC1 LCP1 KLF4 DHRS3 MISP PMEPA1 UACA GOLM1 FOXF2 BAMBI ACTN1 TMC4 TSPAN13 TIMP2 SELENOW AHR NIBAN2 IGF2BP2 IRAG2 FERMT1 LAPTM4B PRNP ANXA4 MGLL BMP4 PSMB9 GALNT3 RGS20 OSBPL1A CD48 CDA PTPRC PAM CDCP1 C1S COL4A1 PLBD1 EMB HES1 LRP11 RHPN2 FOS KCNJ15 PVRIG CD55 ARHGAP30 RIMS3 MYB NUPR1 CD74 HLA-DPA1 SLA TSPAN8 KRT18 CAMK2N1 COL18A1 JUP GLCCI1 MIMS2 LYPD6B DOCK11 PMP22 PKP2 PRXL2A RGS16 PDLIM4 CTDSPL RAI14 VIM CALD1 MBOAT2 LAMB2 KCTD3 PTGFRN LIMA1 LAT2 S100A13 MT1E NEURL1B RHOD KRT8 CTSL CAMSAP2 FAT1 IFITM2 AMIGO2 HLA-DPB1 STARD10 MAP4K1 P2RX5 S100A6 IGLL1 SUSD3 ENAH LAMC2 CTSV ME1 NID2 MYLK SERPINE1 SELL PLAAT4 RAB11FIP5 ITGB2 EXT1 ENC1 RNASEH2B NRROS RAB34 ST6GAL1 DSC3 SCG2 PLS3 CTTN LTBR ULBP2 PCBD1 SERPINH1 CELF2 CNKSR3 HSPA2 BEX2 LARP6 PLSCR1 PLAT EMP1 PYGL ANXA10 ITGA2 CD72 TCIM MID1 TCEAL9 RAC2 SLC44A3 RASAL3 AIM2 MEST GPRC5C INHBB ARHGDIB SERINC2 CNN3 CNTRL SH2D4A NME3 TLCD1 GPX2 HSPA1A ICA1 STAP2 BNC1 BIN2 PPIC KRT13 TMEM51 FOXC1 LTBP2 RNF130 PLAU CD9 MSN AKR1C1 PLK2 HES4 GALNT11 ATP1B1 CLEC2D FRMD6 PIR GMFG PPARG CEBPD MYO1C COL17A1 POGLUT3 RAB31 PSMB8 SLC27A2 ERRFI1 HTRA1 PLEK2 ANXA3 OCIAD2 RAB25 CAP2 OVOL2 RFTN1 GLI3 BAIAP2L1 GDF15 ITGB5 DEF6 WDFY4 WIPF1 ALDH1A3 OPTN TSPO DSG2 TNFAIP8 IGFBP6 RASEF GBP1 IL1B FZD6 ST6GALNAC2 ANXA2 CCDC80 STEAP1 LGALS3 TIMP3 GIMAP2 F3 RAB39B FLI1 AGR2 SLC16A3 PDLIM1 TJP1 DDX60 LITAF DCK SPARC CD59 IFIT1 MYOF DKK1 AK4 HLA-DMA GYPC CASP1 TMEM45A ATF5 TM4SF1 MND1 FILIP1L IRF6 PLEKHA1 FHL2 PRKCZ TCF4 CD83 VPREB3 SOWAHC EDN1 PLPP3 OASL SPR CST3 SH3PXD2B YES1 TCF3 FERMT3 SEC11C SACK1H IFITM1 SHROOM3 PRSS23 NEXN PLCG2 RAB32 GLMP CFH FAP SERPINB3 TNFRSF12A ARHGAP23 AREG FN1 LMNA NFKBIZ JUN PIK3CG MUC20 MMP10 SCARB2 NIBAN3 FBXO32 COL5A1 PTPN22 CLDN1 GPRC5A SDC1 JAKMIP2 SEMA3A YAP1 SACS ADM SRPX TNC CD70 CCN1 CORO1A KHDRBS3 NQO1 LACTB2 PRKAG2 VEGFC ICAM2 NTN4 CAST SYCP2 TIFA CTSB SVIP TPBG SELENOM ID1 NECTIN2 MYO1B DUSP23 SAMSN1 EPCAM EVL LIMCH1 AKNA IFI27 THBS2 CYB5A ZNF101 ALDH3A2 CHI3L2 LGMN FOXQ1 KRT80 CTSZ MGST1 LLGL2 SNX7 PKP3 NFIB DOCK8 RTL8C SQSTM1 COL11A1 TUSC3 HEBP1 TBC1D10C VPS37B PTGR1 SFN DNAJC12 SRGN POPDC3 NMU TRIM2 SDC4 FOSL1 COL1A1 LGALS1 SH2D3C LPXN SP110 KRT7 ADGRA3 PRKCB KIF15 MECOM CDH1 ATP8B1 PLOD1 RIPOR2 SERPINB6 HVCN1 SLC67A1 KRTCAP3 INPP1 HDGFL3 ITGA6 LMO2 CDH3 FAT2 ATP9A HTATIP2 EFEMP1 FNDC3B ESRP2 S100A7 AEBP1 KRT14 LAMB3 TEAD4 AVPI1 KDELR3 C19orf33 FUCA2 THAP10 GCSAM PIK3AP1 THBS1 SCEL CLDN4 ODC1 ID2 CTBP2 TOM1L1 IRF8 INHBA ELF3 CRABP2 DSE CYP24A1 SIX4 FLNB CKAP4 S100A10 GALNT18 HOOK1 SLCO1B3 ZNF22 PHLDB2 TACSTD2 TNFAIP3 CFAP251 FYN QPRT CAPG LCK MB SMARCA1 SELENOP CD44 ANK3 CLIC3 CXCR4 IL13RA1 CBR1 ADRB2 IFITM3 ADA SAA1 MAP1B ACTA2 ITGA4 BACE2 PTPRF TAF4B RUBCNL ASPH C1R PHLDA1 RHBDL2 NLRC3 SSBP2 EPPK1 CDC25A EAF2 S100A2 TBC1D2 SRPX2 NR2F2 LYL1 CEP15 RAG1 P4HA2 KLF5 P2RY10 MDK ZHX2 TRAF3IP3

Column: 41598_2025_23435_MOESM9_ESM.xlsx-GDSC_PDX_CYTOi_EC-Gene_Symbol
Genes (834): MMP13 CTSB CEBPD NID2 WDFY4 SLC16A3 ID1 SHTN1 KRT7 EFEMP1 PIR DKK3 GSN DAPP1 FST PLPP2 DSE DTX1 TMEM51 MID1 PXDC1 FOXC1 EFNA1 LGALS3 LY75 CYTIP PARVA ADM KLF4 CD79A CNKSR3 COL7A1 C1RL KRT80 PERP VSNL1 DOCK8 TCEAL9 GALNT18 PDLIM4 PAPSS2 BLNK CHI3L2 BACH2 CD53 ST6GAL1 SYTL2 IER5L PRXL2A MAP7 GPRC5A PPM1H SHROOM3 SPP1 PKP2 CFH GPX2 COL17A1 TNFRSF21 IL13RA1 MECOM MYOF SLC67A1 BMAL2 PTPRK RAB13 HSPA2 AJUBA TNC ANK3 ADORA2B GNAI1 SYK CDC25A KRT17 BEX3 PRR15 TSPO CDC42EP3 CD52 GNA11 LAT2 HSPA1A YES1 ALOX5AP SELENOW EVI2A FRMD6 NMU FZD6 NREP LAIR1 KCTD3 CELF2 APOBEC3G DSC3 ID2 NCKAP1 TNNT1 EMB RNF128 GPR160 FGFBP1 PRSS23 MFNG MYB ITPRIPL2 CD74 RIMS3 CXCL8 MICALL2 NTN4 LCN2 CDH3 SULF2 TENM2 SELL CST7 PLEKHA1 CD59 SCEL COL4A5 RAG1 FNDC3B ARHGDIB AIM2 ASAP2 RAB33A S100A16 HTRA1 TOM1L1 HLA-DQA1 SFN MYO6 ARHGEF10 TUBA1A SLCO1B3 ATP1B1 GTF2IRD1 CDH13 STAP2 AKR1C1 MAP4K1 KRT6B EPPK1 KIF15 MEST DUSP5 PLPP3 PLCG2 SVIP NRIP1 PDLIM1 LOX KRT8 ARMH1 AKR1C2 STC2 ANXA10 KRT5 NRROS TIMP2 SERPINE2 DSP FAP AHNAK ENC1 TCL1B MGST3 STAP1 CLDN1 DDR1 UACA TUBB6 MAP1B RASGRP2 ESRP2 CYP24A1 QPRT SQSTM1 S100A7 PLSCR1 ZNF83 PLAT GBP1 NCKAP1L SRXN1 EML6 CD55 IFITM2 FBXO32 COL4A2 BCL2A1 CTNNA1 DHRS3 THAP10 NT5E THBS1 ITGAL CD38 CASP1 GBP3 RHOH DLK2 VRK1 TCF3 ICA1 C1S TNFRSF12A GIMAP2 LAMB3 CORO1A LAPTM4B IFITM1 LGALS3BP PPIC NME3 EPHA2 GAS2L3 RHOBTB3 RFTN1 NEURL1B PRNP OCIAD2 MYO1G ARHGAP15 GLIPR1 LDAF1 EDN1 SERPINB3 RGS16 CTSS CRAT S100A2 AEBP1 AMIGO2 LYPD6B DOCK2 COXFA4L3 HOOK1 TESPA1 LGALS1 NEXN GTSF1 ADA SOX9 CHST2 RUBCNL RASSF2 HLA-DMB CDCA7 GALNT11 ANXA4 C1R OVOL2 TBC1D2 EXT1 FHL2 ADIRF RAB38 TCEAL4 TASL TSPAN1 STEAP1 PAM RHOD GNG12 EBF1 ZNF22 CDH1 CLECL1 HCST LRP11 EMP2 TNFRSF17 TCEAL3 ADGRA2 CTDSPL AP1M2 INHBB PRXL2C AGR2 KRT13 THBS2 TNFSF10 AHR IGLL1 MND1 SRPX PXDN CBR1 FYN CNN3 CXCR4 TBC1D8 RTL8A P4HA2 LLGL2 CMTM4 NQO2 LSR TPBG NR2F2 S100A11 MTARC2 IGLL5 ARHGAP19 GPX7 CELSR1 APP TSPAN6 TSPAN8 SDC4 FCRLA SLPI PLEK2 ICAM2 SLC27A2 CD83 SNAI2 PLOD1 S100A6 ZNF101 DEF6 VPREB3 FAT1 CFAP251 ITGB1 IKZF1 ACTN1 ATF5 MYL9 SELENOP BAG3 SNX9 BEX1 SLA JUN MBOAT2 VPREB1 CD70 SLFN11 MUC20 TM4SF1 RASAL3 PTGFRN KRT6A HSBP1L1 RASEF TMC4 HLA-DPB1 KDELR3 SDC1 PALLD MMP1 LTBP2 MS4A3 ALDH1A3 MDK RHOC RBM47 ARHGAP32 WWTR1 NIBAN2 PLK2 ST6GALNAC2 FOXF2 ADRB2 PRSS57 MISP IFI16 INPP1 AREG BLK FTH1 IRF8 RGS1 DCBLD2 GAL TBC1D10C LITAF ALDH3A2 S100A14 PVRIG KLHL6 HVCN1 SOWAHC IFIT1 CST6 IGFBP6 CD3D SRPX2 RGS20 CYB5A TAF4B ARHGAP29 CD79B SPOCK1 BTK GAS6 HSPA1B LTBR AHNAK2 FSTL1 VEGFC GPNMB SMAGP SERPINB6 KCNJ15 SUSD3 RAB39B PRKAG2 RAB31 RAB17 IRAG2 BMP4 ENAH AKNA CAPN2 EPCAM PRKCB MLF1 CAP2 CYFIP2 LTB GLI3 PTGR1 GPR18 LGMN DOCK11 ITGA2 GPRC5C UPP1 PTPN22 TNFAIP8 OAF COL5A2 P2RY8 ITM2A RHBDL2 DSG2 PIM2 S100A8 LIMCH1 BAMBI SLAIN1 COL3A1 TCEAL1 CD151 SYCP2 C3 EFEMP2 KRTCAP3 PAWR S100A9 VIM BLVRB CRYAB SEMA3A EVL ULBP2 RGS13 LUM LAMB2 SGK1 CAV1 TSPAN13 LST1 ITGA6 SRGN SNX7 PTPRC CCND1 WIPF1 PLS3 LPXN HOXD10 KRT15 PON2 NECTIN2 ARHGAP30 CD44 CD69 FLI1 TCF4 ACAP1 SERINC2 WWC1 GCHFR CXCL2 NPDC1 PROCR IGFBP3 TMEM131L TMEM45A HAPLN1 KRT19 YAP1 CTSZ GALNT3 TCL1A NIBAN3 CEP15 SPARC SASH3 TRIP6 TGFBI WLS ODC1 ADAM9 PPARG CST3 HES1 GULP1 YBX3 POPDC3 JUP CLEC2D FKBP10 MT2A SERPINB2 NQO1 ATP8B1 APBB1IP TNFAIP3 GMFG LDHB CYBRD1 CDA TIMP1 HLA-DPA1 PMAIP1 RAB32 CD9 FOXL2 SPRY2 MAL2 MMP7 MARCKS IGF2BP2 PTHLH GLMP C19orf33 GPR65 ARHGEF5 CTSL CAST PKP3 RGS18 FOS SAA1 TLCD1 RAC2 MMP14 PRKCZ DSG3 FILIP1L RIN2 OPTN TIMP3 DDX60 FN1 ERRFI1 KRT14 IER3 FUCA2 GOLM1 AXL TEAD4 TPD52L1 CTSG NCF4 HLA-DMA S1PR5 CAMK2N1 HES4 KCNK1 GLCCI1 TUSC1 PHLDA1 SMARCA1 SPINT2 DCK PHLDA2 VPS37B CLDN7 RHPN2 CLIC3 SP110 RAI14 TIPE2 CCDC80 ZEB1 BACE2 INHBA IFI27 FAM20C PDGFA COL8A1 RPS4Y1 ZCCHC7 CKAP4 CDCP1 SH2D3C ZHX2 FOXD1 MT1E ASRGL1 EMP1 RRAS STARD10 BLM TUSC3 CBFA2T3 F3 CALD1 MYO1B ANXA1 RAB34 FAT2 IL1A HCLS1 OSBPL1A GDF15 FOSL1 EPS8 TEX19 TRAF3IP3 TSPYL5 PLEK CFL2 MYO1C ARHGAP45 PLAU DKK1 E2F2 COL18A1 BIN2 AVPI1 TIFA P2RY10 PMP22 CDS1 TRIM2 TRIM22 ADGRA3 IL18 NLRP11 PSMB8 TGIF1 LCK JCHAIN PPP1R26 COL1A2 GSDME IGFBP7 CCN1 PROSER2 SGCE RND3 SACK1H CYFIP1 MS4A1 BCAR3 MB ANGPT1 PIMREG S100P TMBIM1 NFIB PLAAT4 CCR7 LCP2 TAF5 EAF2 RAG2 SCG2 EGFR ANXA2 EVI2B CAV2 CNTRL FLNB CD276 MPZL2 ITGB2 ELF3 GPX8 COL5A1 CAMSAP2 LAMC1 CLDN4 OASL LY6K RNASEH2B BNC1 DHX32 CRABP2 MATN2 LMNA TSTD1 PMEPA1 AK4 IFITM3 LCP1 LAPTM5 PCBD1 GPR87 BAIAP2L1 PIK3AP1 CSTA MMP10 TACSTD2 CTTN TES LEF1 COL11A1 PLBD1 KRT18 SH3PXD2B PYGL CTSV TMEM40 RTL8C NFKBIZ PCDH9 SPR BEX2 FERMT2 LYL1 SVIL RAB25 CTSH DNAJC12 NLRC3 IFFO2 FOXQ1 CTBP2 ESRP1 COL4A1 ME1 P2RX5 GCSAM SCARB2 KLF5 ACTA2 ARHGAP23 SERPINH1 AIF1 S100A13 SERPINE1 GYPC PTPRF MGLL RIPOR2 CYBA POGLUT3 SLC44A3 AGRN NUPR1 LAMA3 EGR1 SIX4 ITGA4 VAV1 PHLDB2 TENT5A RUNX3 CD72 NNMT PLAUR SSBP2 GATA6 LMO2 TJP1 ANXA3 PTPRCAP MYLK ATP9A HTATIP2 RCSD1 SERPINB5 BASP1 FERMT1 GJB5 MIMS2 SACS KHDRBS3 JAKMIP2 POU2AF1 FERMT3 MOCOS SPATS2L LIMA1 DUSP4 PIK3CG MSN RAB11FIP5 TESC DUSP23 PRRG1 ALDH1A1 COL1A1 TUBB2A CAPG LACTB2 MGST1 BLVRA TCIM DOCK10 SEC11C LARP6 SPINT1 SH2D4A CD48 CXCL1 PLOD2 BCAT1 SIT1 LY86 RNF130 IRF6 ASPH CCN2 SAMSN1 S100A10 GRAP LAMC2 HEBP1 HLA-DRA ITGB5 TAGLN PSMB9 IL1B

Column: 41598_2025_23435_MOESM9_ESM.xlsx-GDSC_PDX_CYTOi_EMC-Gene_Symbol
Genes (708): TMEM45A SERPINB6 BLM WWTR1 MYO6 PLPP3 FOSL1 DUSP4 MAP1B KRT7 SOWAHC JUN FERMT1 TSPO LITAF GDF15 SRPX2 BCAR3 TMBIM1 MMP1 DLK2 CEBPD VEGFC HSPA1A CFL2 LAMB2 GALNT11 LAMB3 ZEB1 NMU BAIAP2L1 DKK1 TMEM131L ATF5 GPX8 DCK RNF130 WWC1 COL11A1 LAT2 SDC1 SERPINB2 POPDC3 MAP4K1 COL7A1 ADAM9 AJUBA FGFBP1 EMP2 FRMD6 FOS CEP15 KLF4 QPRT MICALL2 S100A16 TRIP6 PROSER2 FN1 CXCR4 IRF8 SCEL DHX32 NRIP1 RNF128 KRT8 AEBP1 GCSAM FAT1 EPS8 MBOAT2 STEAP1 SAA1 SLC16A3 PXDN PRR15 CDC25A ARHGEF10 NME3 LGALS3 PLEK2 FHL2 NQO1 SPR CTSV RUNX3 RAB38 ANK3 GALNT18 ACAP1 LACTB2 SNX9 PLK2 DDR1 SACK1H TCEAL9 SEC11C PCBD1 SLC44A3 NPDC1 VAV1 GPR160 GNAI1 ZCCHC7 ADORA2B DCBLD2 TNFRSF21 ACTN1 MT1E DNAJC12 ITGA6 VRK1 GAS2L3 THBS2 GOLM1 ARMH1 SELL TCIM NCF4 CDS1 APBB1IP NTN4 LTBP2 SSBP2 ME1 FOXL2 SLC67A1 KRT19 NID2 KRT14 FAT2 PTPRF SRGN EPPK1 ATP1B1 SVIL MEST P4HA2 MB NEXN CNKSR3 MIMS2 LOX ZHX2 CDH1 VSNL1 PAM SP110 CCDC80 CNTRL PLBD1 SH2D3C CLEC2D PXDC1 EVI2B DTX1 TMEM40 SAMSN1 TNC ARHGDIB S100A7 MSN MGLL TOM1L1 RAI14 ENC1 GLI3 GYPC ANGPT1 ULBP2 FAM20C CAMSAP2 LIMCH1 EPHA2 KRT15 GJB5 MYB PPARG RAB11FIP5 C1S RRAS ITGAL CDH13 LAMC1 MLF1 PIK3CG CDCA7 TLCD1 GLCCI1 CDC42EP3 PRKCZ LTBR TRIM22 PRSS23 ENAH DUSP23 ADA C1R AP1M2 NLRP11 GSDME CBR1 MECOM AHNAK PDLIM4 PRKAG2 BTK ARHGAP30 MYO1C PLOD2 PRXL2A BMP4 POU2AF1 PLAU PHLDB2 CST3 ASPH EFNA1 PALLD TIMP3 PIM2 ITGB1 ALDH1A1 AKNA PLOD1 DOCK10 ACTA2 CTSB TBC1D2 CFH IER3 PIR ICAM2 TAGLN DSG2 CBFA2T3 CAPN2 POGLUT3 SEMA3A PYGL JAKMIP2 GBP3 MMP7 LUM NR2F2 CDH3 ST6GAL1 TUBB6 CAST PMEPA1 ID1 RTL8C SPRY2 ARHGAP32 PIMREG CYP24A1 RAB25 PTPRC CTSS EMP1 SLA CYFIP1 FNDC3B ALDH3A2 GBP1 ANXA2 CLDN1 YAP1 LAMC2 STC2 LLGL2 AGRN TMC4 TCEAL3 FILIP1L CHI3L2 SCARB2 MDK TIFA EFEMP1 PRNP MISP GNA11 PTPN22 COL4A2 GIMAP2 TSPAN13 PDLIM1 PPP1R26 ALDH1A3 MFNG HEBP1 DDX60 PTPRK DHRS3 TENT5A RAB31 RAB13 CALD1 RHOD CXCL2 SIX4 RASAL3 NFIB BNC1 YBX3 RBM47 RNASEH2B IGF2BP2 EFEMP2 FSTL1 OSBPL1A CXCL1 FTH1 OAF HCLS1 IFITM3 IFITM1 CD72 RASEF BMAL2 CKAP4 CLDN7 KRT80 SFN IRF6 ANXA10 RASSF2 S100A6 COL1A2 LCP1 SERPINE1 CRAT GRAP TACSTD2 CTTN MOCOS GLMP AKR1C1 COL17A1 PHLDA1 COL5A1 GNG12 OASL LYPD6B BACE2 AHR ESRP2 KIF15 SACS CDCP1 ADRB2 CD74 TAF5 RFTN1 EML6 LDHB FYN LY75 TESC PLAUR CD55 SQSTM1 WLS PLAT S100A14 DSP SERPINH1 SYK AREG THAP10 TGIF1 KRT6B SYCP2 SLFN11 COL1A1 IFIT1 LDAF1 ASRGL1 MMP14 KRTCAP3 CDA TGFBI VPS37B EVL APOBEC3G AGR2 PLAAT4 BEX2 RIN2 ERRFI1 CD59 TJP1 IFITM2 ITGB2 TEAD4 TRAF3IP3 SPINT1 MYO1G CYBRD1 TRIM2 CD44 PRRG1 WIPF1 SH3PXD2B HTATIP2 PAPSS2 GPX2 VIM NEURL1B RAC2 PRKCB DUSP5 EMB C1RL ADGRA3 LCK TSPAN6 FBXO32 PIK3AP1 FLNB CAPG ITM2A NRROS BAG3 LMO2 COL4A1 TEX19 WDFY4 OCIAD2 MGST1 SERPINB3 HSPA1B TM4SF1 PCDH9 NUPR1 E2F2 SERINC2 COL3A1 NT5E TAF4B KDELR3 CYFIP2 CTNNA1 PKP3 EXT1 SMARCA1 CELF2 GTF2IRD1 EPCAM P2RX5 PRXL2C AK4 ARHGEF5 KRT17 FERMT3 PMP22 ODC1 LPXN CELSR1 KCTD3 UACA TMEM51 NFKBIZ RHOBTB3 SGCE CD70 UPP1 INHBB ZNF83 KRT18 THBS1 GMFG ITGB5 RND3 TPBG JUP SOX9 TBC1D8 KRT13 SPINT2 KRT5 CFAP251 HVCN1 MUC20 CTSL LARP6 GULP1 AXL MPZL2 DSC3 LYL1 RAB17 SYTL2 AVPI1 CYB5A TCF3 BASP1 ITGA2 GPRC5A ITPRIPL2 DOCK2 RAB39B RHPN2 HLA-DMA MND1 LAPTM5 C3 FOXF2 TNNT1 MYO1B GATA6 P2RY10 SELENOP LAPTM4B NECTIN2 NQO2 SHTN1 MYL9 CD83 CNN3 IFI16 ZNF101 CAMK2N1 HLA-DPB1 ADM INHBA CRABP2 CAV2 CORO1A RIPOR2 LRP11 PTGR1 SLC27A2 ANXA3 COL5A2 CCND1 PTGFRN BIN2 TUBB2A IGFBP6 OVOL2 FAP MATN2 SCG2 C19orf33 HES1 SNAI2 SULF2 ATP8B1 PSMB8 NLRC3 IRAG2 RAB32 TNFRSF12A STAP2 EGFR FUCA2 PLPP2 MYOF STARD10 IGLL5 FCRLA COL4A5 ELF3 SLCO1B3 CD53 ICA1 DOCK11 DKK3 OPTN NIBAN3 PPM1H HLA-DMB GALNT3 KLF5 LAMA3 MARCKS SVIP BEX1 PARVA SNX7 HTRA1 AHNAK2 TCF4 HOOK1 SH2D4A HLA-DPA1 GSN PVRIG KCNJ15 ATP9A LMNA COL18A1 BAMBI TNFAIP3 KRT6A MID1 APP MMP10 LGMN CTSZ CD9 PLS3 SRPX RAB34 AIM2 CTBP2 TNFAIP8 HES4 RUBCNL CLIC3 NIBAN2 TSPAN8 CAP2 SLAIN1 ANXA1 BLVRA RGS16 FERMT2 ITGA4 AMIGO2 FOXQ1 DEF6 SHROOM3 CYBA RHBDL2 SDC4 LY6K FKBP10 BLVRB SERPINE2 PLCG2 INPP1 PSMB9 TUSC3 FZD6 DOCK8 LIMA1 F3 SELENOW ST6GALNAC2 EGR1 LEF1 COL8A1 TES SPARC IL1B RIMS3 GPRC5C TBC1D10C LSR DSE FLI1 VPREB3 PAWR ANXA4 EDN1 EAF2 RCSD1 PKP2 ZNF22 LGALS1 AKR1C2 S100A13 YES1 MAP7 CASP1 FOXC1 IFI27 SRXN1 IL13RA1 S100A2 SGK1 RGS20 NCKAP1 CD276 CHST2 ASAP2 CTSH ARHGAP29 DSG3 GAS6 RAG1 PLSCR1 CD151 ARHGAP45 HSPA2 ARHGAP23 IGLL1 MYLK SPATS2L CCN1 PPIC KHDRBS3 ADGRA2 ID2 GPNMB LGALS3BP TIMP2 SUSD3 CCN2 CD3D PLEKHA1 S100A10 CD48 CLDN4 CTDSPL
